Paper: PMC9794779
Source: Rummagene, which extracts columns of genes from supplementary tables. Genes are given as human symbols even where the study used another organism, and not in the table's order.

Column: 41420_2022_Article_1292.nxml--Gene_name
Caption: condition: 95 °C for 3 min, 95 °C for 20 s, 66 °C for **1**  Primer sequenceGAPDHOPNOCNRUNX2DLX5OSXID1ID2ID3
Genes (8): BGLAP, SPP1, ID2, DLX5, ID1, RUNX2, ID3, GAPDH
